Gene lists read by software from the paper's tables and supplementary files (Rummagene). Names were converted to human gene symbols, whatever the organism studied; row order is not kept.

Genes (31): ACTA2, AHCYL1, AKR1B10, ARPC1A, ATP5PO, BCAP29, CARS1, CPA4, CTSB, DAB2, DDT, EML4, KLC1, MANF, MGARP, MIF, NAGA, PA2G4, PBXIP1, PDCD6, PDHB, PFDN6, PSMD10, RBMX, RUVBL2, SAE1, SLC25A3, TLR7, TUFM, XPNPEP1, XRCC6
Column: ijms-23-07372.nxml--Gene_Name
Caption: predicted with z-scores, which indicate a predicted activation or inhibition of the specific candidates (**Table 2**)  Upstream regulators predicted from the IPA after 3 h Ba treatment (p < 0.05). Calculated z-score reflects the overall predicted activation state of the regulator (negative value: inhibition, positive value: activation). Values of |z|>2 are considered significant. (* p < 0.05; ** p < 0.01; *** p < 0.001)TP53NFKBIAMAPK14GATA6CDKN1AOGAHIF1AAGTTGFB1AKT1MYCVEGFAMAPK1PTENEGFRFGF2CEBPBIL1B

Genes (18): AGT, AKT1, CDKN1A, CEBPB, EGFR, FGF2, GATA6, HIF1A, IL1B, MAPK1, MAPK14, MYC, NFKBIA, OGA, PTEN, TGFB1, TP53, VEGFA
Column: ijms-23-07372.nxml--Upstream_Regulator

Paper: PMC9266486
